Paper: PMC8919251 (part 2 of 2)
Source: Rummagene, which extracts columns of genes from supplementary tables. Genes are given as human symbols even where the study used another organism, and not in the table's order.

Column: MSB-18-e10588-s008.xlsx-Dataset_EV4-gene
Caption: of upregulated mRNA clusters under oscillatory condition in Fig 3 are provided in Dataset **EV4**  Dataset EV4  Click here for additional data file
Genes (172): ACER2, ACTA2, AEN, ALDH1A3, AMTN, ANKH, ANKRA2, ANXA1, AREG, ARFGAP3, ARHGEF3, ARVCF, ASTN2, ATF3, BAX, BBC3, BCAS1, BCL2L1, BCL3, BLOC1S2, BTG2, C3orf52, CAPN2, CCDC71L, CCDC90B, CCNG1, CCNG2, CDC42SE1, CDC50A, CDKN1A, CERS5, CFLAR, CMBL, COL9A3, CSNK1G1, CTTNBP2NL, CYTH1, DCP1B, DDB2, DDIT4, DENND2D, DGKA, DNMBP, DRAM1, E2F7, ELL2, EPAS1, EPHA2, EPHA4, EPHB3, EPS8L2, FBXO16, FBXO22, FBXO33, FDXR, FHL2, FLYWCH1, FOSL1, FOXO6, GADD45A, GDF15, GPHN, GPR87, GRB7, GRHL3, GSN, HOXC13, HSPG2, ID3, IER5, IFNGR2, IKBIP, IRF2BPL, IRF5, ISCU, KCNN4, KLF3, KRT7, LHFPL2, LIF, LRP5, MALL, MAST4, MDM2, MICALL1, MIMS2, MKNK2, MPRIP, MRI1, NABP1, NINJ1, NR3C1, NTN4, NTPCR, OCIAD2, OPTN, ORAI3, OVOL1, PALLD, PAX9, PCNA, PHLDA1, PHLDA3, PI4K2A, PIDD1, PIK3R3, PLCD3, PLK2, PLK3, PLXNB2, POLH, PRICKLE2, PRKAB1, PRKX, PTK7, PTP4A1, PTPRU, RABGGTA, RALGDS, RAP2B, RASAL1, RBM38, RBMS1, RND3, RNF19B, RPS27L, RRM2B, RTN4RL1, S100A11, S100A6, SDC4, SERTAD1, SESN1, SESN2, SFN, SLC12A4, SLC30A1, SPAG4, SPATA18, SPG11, SPNS2, STEAP3, SUSD6, SYTL1, TBC1D8, TCP11L1, TEP1, TGFBI, THNSL2, TIGAR, TMC7, TMEM229B, TMTC2, TNFAIP8, TNFRSF10A, TNFRSF10C, TNFRSF11B, TP53INP1, TRAF4, TRIAP1, TRIM29, TRIM32, TRIM35, TSPAN1, XPC, ZFP36L1, ZFP90, ZMAT3, ZNF219, ZNF337, ZNF436, ZNF611

Column: MSB-18-e10588-s001.xlsx-Oscillatory-genes
Caption: and decrease, 3 = rise, and 0 = not induced are available in Dataset **EV3**  Dataset EV3  Click here for additional data file
Genes (112): ACTA2, AEN, ALDH1A3, ANXA1, AREG, ARFGAP3, ARVCF, BAX, BBC3, BCAS1, BCL2L1, BCL3, BLOC1S2, CAPN2, CCDC71L, CCDC90B, CDC42SE1, CDC50A, CDKN1A, CERS5, CMBL, COL9A3, CSNK1G1, CTTNBP2NL, CYTH1, DCP1B, DDB2, DENND2D, DGKA, DNMBP, E2F7, EPHA2, EPHA4, EPHB3, EPS8L2, FBXO22, FBXO33, FDXR, FHL2, FOSL1, GDF15, GPHN, GRB7, GRHL3, GSN, HOXC13, HSPG2, IKBIP, IRF2BPL, ISCU, KCNN4, KLF3, LRP5, MAST4, MDM2, MICALL1, MKNK2, MPRIP, MRI1, NINJ1, NR3C1, NTPCR, OCIAD2, OPTN, PALLD, PAX9, PCNA, PHLDA3, PI4K2A, PLCD3, PLK2, PLXNB2, POLH, PRKAB1, PRKX, PTK7, PTP4A1, PTPRU, RABGGTA, RAP2B, RASAL1, RBM38, RBMS1, RND3, RPS27L, RRM2B, RTN4RL1, S100A11, SDC4, SESN1, SESN2, SFN, SLC12A4, SLC30A1, SPG11, STEAP3, SYTL1, TBC1D8, TIGAR, TMC7, TMTC2, TNFAIP8, TNFRSF10A, TNFRSF10C, TNFRSF11B, TRAF4, TRIAP1, TRIM32, TSPAN1, XPC, ZFP90, ZNF219

Column: MSB-18-e10588-s001.xlsx-Rising-genes
Caption: and decrease, 3 = rise, and 0 = not induced are available in Dataset **EV3**  Dataset EV3  Click here for additional data file
Genes (215): ACTA2, ACYP2, AEN, ALDH1A3, AMZ2, ANXA1, ARFGAP3, ARHGEF10L, ARID3A, ARPC2, ARVCF, ASCC3, ATXN3, BAIAP2L1, BAX, BBC3, BCAS1, BCL2L1, BCL3, BLOC1S2, BTBD10, CAMK2G, CAPN2, CASK, CASZ1, CCDC90B, CCNK, CDC42BPG, CDC42SE1, CDC50A, CDKN1A, CELSR2, CENPP, CEP250, CERS5, CHMP3, CMBL, CPSF4, CRADD, CSNK1G1, CTSL, CTTNBP2NL, CUEDC1, CYTH1, DCP1B, DDB2, DENND2D, DGKA, DHRS7, DNAJB2, DNMBP, DSP, E2F7, ELF3, EPHA2, EPHA4, EPHB3, EPHB4, EPHX1, EPS8L2, FA2H, FAT1, FBXO22, FDXR, FHL2, FITM2, FOSL1, GAB1, GBE1, GDF15, GOLGB1, GPHN, GRHL3, GSN, HECTD4, HOXC13, HS6ST2, HSPA4L, HSPG2, IGBP1, IKBIP, INPP5B, IRF2BPL, ISCU, ITFG1, ITGA3, KCNN4, KDM4B, KITLG, KLF3, KRT19, LIMK2, LMNA, LRATD2, LRP5, LRPAP1, LYSMD3, MAD1L1, MARVELD2, MAST4, MDM2, MEGF9, MGME1, MGRN1, MGST2, MICALL1, MID1IP1, MINK1, MKNK2, MOV10, MPRIP, MRI1, MRPL27, MTA2, NCEH1, NDRG1, NIBAN2, NINJ1, NME1, NMT2, NR3C1, NTPCR, OCIAD2, PALLD, PANK2, PCMTD1, PCNA, PCNP, PDLIM1, PERP, PHLDA3, PHPT1, PI4K2A, PLCD3, PLXNB1, PLXNB2, PNPO, POLH, POLL, PPFIBP1, PPL, PPM1H, PRKAB1, PRKAB2, PSD3, PTK7, PTP4A1, PTPN3, PTPRU, PWWP2B, RABGGTA, RAD51C, RAP2B, RASAL1, RBM38, RBMS1, RFX7, RGS12, RHOC, RHOD, RIN1, RND3, RNF19A, RPS19, RPS27L, RRM2B, RTN4RL1, S100A10, S100A11, SAC3D1, SASH1, SCRIB, SDC4, SEC31A, SEPTIN9, SESN1, SESN2, SFN, SLC12A4, SLC30A1, SLC48A1, SLC7A5, SPATS2L, SPPL3, SRA1, SRC, ST6GALNAC2, STEAP3, STK17A, SYT1, SYTL1, TCF12, TCP11L1, TFAP2C, TIGAR, TKT, TMC7, TMEM168, TNFAIP8, TNFRSF10A, TNFRSF10C, TOB1, TRAF4, TRIM29, TRIM32, TSPAN1, TSPAN6, TUBB6, UBE2H, XPC, ZFP90, ZMAT3, ZMIZ1, ZNF337, ZSCAN21
